Paper: PMC10762672 (part 2 of 4)
Source: Rummagene, which extracts columns of genes from supplementary tables. Genes are given as human symbols even where the study used another organism, and not in the table's order.

Column: pwad027_suppl_supplementary_table_s1.xlsx-hMSC_HIF1KO_vs_WT_in_hypoxia-GeneID
Caption: 857, 259, 205 downregulated DEGs in hMSCs, hVECs, and hVSMCs, respectively (Fig. S1E and **Table S1**)  Click here for additional data file
Genes (1740): CAVIN3, PAK3, RHOB, BTG2, FAIM, FUCA1, COXFA4L2, RADIL, GAREM2, GREM1, FDXR, TRANK1, NRG1, ERCC6L, ZNRF3, LIMS2, PFKP, BMF, OCIAD2, FAM50B, KIAA0040, GHDC, PCDH7, LCP1, MAST3, FUT4, BEND7, GRTP1, RPS6KL1, ID4, ALS2CL, TMTC2, SVEP1, LRRC75B, VIT, SLC17A5, KCNJ12, TMEM107, ZNF506, HMCN1, PLK4, ADAM33, RGS10, SLC38A5, RCAN1, STRBP, IRF1, ST3GAL6, CNNM1, SREBF2, WNK4, PCDHB12, ANOS1, SH2B3, PPP2R5B, TPD52, CALU, MAPK13, FABP7, INPP4B, TRIB1, SLC2A1, AK5, MMP19, CLCA2, SLC9A5, WHRN, SOD3, DNAJC15, AFAP1L2, DOCK9, HTR7, PGP, CA9, GAS1, COLEC10, THBD, EZH1, MAD2L1, HPDL, HOXB4, PCDHA10, PTPN6, IL27RA, C1orf198, WNT5A, GLIPR1, MEGF6, LSAMP, DNAJC6, PEG10, GNAZ, GASK1B, PML, SLFN13, GGT7, PMEL, DGLUCY, STXBP5, FGF11, GDF5, F12, MERTK, SLC9A3, PDZD7, SFXN5, CLDN4, CGA, ACCS, MYDGF, TRIM38, OSCAR, ARTN, NUDT15, ATAD5, PFKFB3, ARRB1, DIO2, DSEL, EDIL3, PVR, AKAP8L, CD274, LTBP4, ENPP2, HDHD5, OSR1, SERINC2, CDIP1, PINLYP, SULT1C4, GCNT4, LRIG1, GAPDH, MAPK12, ATP11A, TM7SF2, LPIN1, KCTD20, ITGA10, TCEAL2, ADARB1, GCA, TFAP2C, PCDHA3, PLPP7, GPC4, SLC39A4, PDE7B, PRUNE2, ASF1B, PDGFB, KCNN4, PTH1R, NXNL2, ETV1, GALNT15, GPR143, SYT7, PLOD1, ITGBL1, SEMA6C, SHANK2, TTN, OSGIN2, FLT1, IGF2, SPIN3, SYNDIG1, CEBPZOS, IL17RE, PCDHB3, CDK6, COL2A1, IRS2, RDH10, FAM229A, MBP, KIF13B, MEGF10, ADGRA2, PRRT3, RBP1, DCHS1, FADS1, TRIM22, NCAM1, TRO, FHIT, TMEM40, OVCH2, RRAD, DOCK6, FEN1, DIRAS3, PGPEP1, ARL4A, FGF1, GADD45A, PLAU, CDT1, YPEL3, CYYR1, PODXL, BAALC, PRKAR2B, ANKRD33, FRRS1, ALPK3, GPR153, CAMK2A, TP53I11, SACK1H, SPRED2, STEAP1B, CITED4, DYNC2H1, CTNND2, EDNRA, ISLR, PCDHGB7, BNIP3L, SOX4, ITGA11, ORC1, SFMBT2, CHRM3, ZSCAN26, TRIM55, TEDC1, PRTG, GDF6, LRP4, PTPRH, ZNF367, FHOD1, FAAH, SLIT2, ERAP2, ACTG2, C6orf132, DRAXIN, KDM3A, CACNG7, TFR2, C7, STC2, PPM1L, DUSP6, PBX1, ARHGEF16, DISC1, CCN5, CEP55, REPS2, SULT4A1, COL6A1, MLPH, LRRC1, PDE6B, ZFP14, SLC6A16, MFSD2A, P4HB, AZIN2, MTUS1, PTPRF, SCUBE3, GLP2R, ZNF558, TRPV4, H2AC25, RTL1, PTK2, TRIML2, FAIM2, SPON2, CYS1, POSTN, RARB, CDC50B, IFNLR1, ADAMTSL5, MYO5C, AP1M2, FGF18, ANKRD37, PLOD2, SPC24, BDKRB2, CASK, UCN, GRIN2D, THEM6, LMTK3, ALDH3B1, SKA3, ALDH1B1, IQGAP3, ANGEL1, P4HA1, NTRK3, MNMIP1, ANKRD1, NFIB, TCN2, LMO7, NEGR1, GBE1, ANO7, NPAS2, GRPEL1, KRT19, PRXL2A, INAFM2, KLRC3, NHSL2, TMEM121, SCD, CTPS1, HSD17B11, SLC7A8, FAXDC2, PSMB10, SOX15, PNMA8B, IGDCC4, ARHGAP28, TULP2, TRPS1, PTGIS, VDR, DOCK2, GBX2, PHLDB2, ALX1, F8, ADTRP, SULT1C2, RIBC2, EGLN1, IFI16, PGM1, TIMP3, PSG1, TBX18, SLC4A7, CCNF, MXI1, LIN7A, FBLN2, TMEM150A, IL17RD, EHHADH, HOOK2, REEP4, ANKRD36B, MED12, GOLGA8A, SNCAIP, A2M, RHPN2, EHBP1L1, PGAM1, CADPS2, LY6K, MYOCD, ABCC4, CLDN1, ITGB4, EEF1A2, SH3TC1, SERPING1, LSP1, LHX8, F2RL2, ADPRH, NR2F1, PRIM1, PDE3B, KLF8, AR, SEPTIN6, PPARG, PCDH19, ANGPTL2, ADAM12, ANK3, PNMA2, MTSS2, RNF212, CYB5R2, SOX21, IRX5, FMNL2, HIPK2, SOCS1, RAB6B, FMN1, WT1, TSTD1, DDIAS, PTPRR, ALPK2, CCDC57, SH3RF2, ASS1, CPS1, MFAP4, PLXNA4, DSCC1, ZNF322, ANGPTL4, ERO1A, BDH2, LONP1, ESX1, ITGB1BP2, VPS9D1, SOX13, DYSF, AKNA, NEFM, KLF5, APOL6, ALDOA, MSX1, RTKN2, GFPT2, GRIA1, FOXL2NB, SYNJ2, DBNDD1, SYNGAP1, EPDR1, ARAP2, USP20, PKP3, TAGLN, BHLHE40, PXMP4, TENT5B, DLX6, IL4R, ABCA3, CNIH2, ACSS1, TMEM132B, MAP10, TNFRSF10C, GLIPR2, IGFBP4, CCN1, PDGFRL, ZNF185, ENDOG, NOCT, DKK1, CYP27C1, DKK2, KIF26B, LGR5, MCC, NT5E, NLRP10, CRABP1, ANXA3, TRH, VKORC1, SEC11C, GBP1, OPRD1, ACOT2, ARHGEF6, FBXO32, HSD3B7, PTCH1, EGR1, ZNF581, RAPGEF4, MPI, PCDHA12, QPRT, DIPK2A, DDIT4, COLEC12, EGF, LYSMD2, EFEMP1, CDON, CFAP44, KIAA2013, PRR16, IRF6, ADGRL4, ZNF292, PLPPR3, TIPARP, ALKBH5, GPR155, ZNF160, WWTR1, GRHL2, MMP23B, MMP2, AURKA, FBLN5, TSLP, BNC2, KSR1, ZIC4, PGAP1, CORO2B, ABI3, SQLE, JMY, DEF6, GABRA5, ALDH3A2, LRRC45, PLAGL1, MSX2, GAS6, CYTL1, LNPK, ZNF395, PAWR, ARHGAP32, FNDC5, ZIC1, NHSL1, PDE12, PTPN22, PLPP3, PAMR1, PSMC3IP, FRMD3, RBM47, MXRA5, KIF21B, YPEL1, S100A4, IRX1, RASGRF1, MET, ACSS2, DNAH11, BRIP1, ZIC5, ENPP1, DARS1, SMURF2, ARSI, SIX2, KCNS1, SIPA1L2, EDN1, FAM131B, ATRNL1, BDKRB1, MIX23, TMEM47, PDE11A, C5orf46, TK1, GUCA1A, BEX1, PIGZ, ZNF219, FGF14, GAS7, BTN3A1, ATP5MC3, LDHA, TSC22D1, PAX9, VSTM2L, HAGH, C1orf54, KLF4, ZNF654, SP110, EVC2, PARP14, AOX1, GFRA1, TKT, E2F7, CHST11, HAND2, CA3, FNDC10, KCNC3, ZFPM2, PRRX1, MYO1D, NINJ1, FOXL1, CDHR5, PLOD3, TCF7L2, DOK3, HAS2, SUSD2, ASIC1, IL18R1, GRIN3B, PNMA3, EBF3, CPOX, PKP2, ZNF528, NBPF20, PITPNM3, EMILIN2, ARHGEF35, TIAM1, POLR3K, AVPI1, HCN2, GPR157, UPK1B, SLC46A3, HOXB9, TLR6, CDCA4, OSBPL6, CCDC150, CAVIN2, CRIM1, MYEOV, GLI3, EPHB6, APLN, CD82, CALHM6, IGSF3, KDM4B, SLIT3, PCMTD2, F3, CLMP, MLKL, LUM, SSC5D, ADPRS, SULT1B1, KAZN, SLC6A15, ZNF503, TRIB2, FOXL2, GREB1L, CLDN6, UBE2S, CABLES1, PAX3, TMEM45A, PPARA, CRYAB, THAP8, HHIPL1, CCN2, BCL2L11, SLC41A2, B3GNT5, MFAP5, RUNX2, OLFML1, TCF7, SDK2, CFAP251, WDR5B, HSPB8, USP1, HSPA2, KCNK2, WDR19, SORCS2, SLC49A3, HK2, ANKRD36C, ADGRF4, PLPPR4, SLC43A1, ACVRL1, PARP9, PRKCZ, HEXB, LAMC2, ANPEP, CPXM1, PNMA6A, PCSK5, ZMAT3, DRC11, PEX5L, BACE2, TFPT, CAP2, KHDRBS3, FAM133B, HIP1, AMIGO2, COL4A2, ANLN, TACC2, PROB1, CALD1, B3GNT9, ADAMTSL4, STX1A, FXYD6, CARD11, BRME1, IL1R1, MYBL2, PRR36, TNFRSF11B, ANKH, PCDHGB6, HSD17B2, AMT, ARHGEF37, UBE2L6, FAM162A, TGFB3, WDR72, SH2D5, IGSF9, FLRT2, CCDC68, ZCCHC24, ZFP42, GGT5, NOX4, ANGPT2, SHCBP1, HYI, LRAT, SERTAD4, CNTN1, CRHBP, CREB5, HVCN1, ELAVL2, MCAM, PPP1R3C, NRK, PRDM1, GORAB, BTN3A3, SLC2A9, SOX18, SLC16A3, SLCO1A2, CYB5D1, NECTIN1, CDC25A, FRZB, IFIT1, TMC6, MITF, EFNB3, ADAMTS4, HSPB7, HKDC1, RIPK4, PNPT1, NRGN, SLC20A1, SYT11, AHR, SYNGR3, ABLIM1, TMEM119, FZD3, SEMA3F, AHRR, SPEG, CENPU, NR1H3, WDR62, PKDCC, TEK, PCDH18, RAD18, COL25A1, ALPK1, B3GNT7, B3GALNT1, TANC1, GULP1, SLC39A8, SAMD11, STXBP2, SACK1G, RTN4R, OLFML2B, KRT7, ANKRD13A, SLC28A3, RGS7, ENTPD7, SATB1, FAM111A, NFKBIZ, BEND6, RAP1GAP2, PPME1, ADAMTS15, PCYT1B, TNFRSF25, CXCL1, GFRA2, TBX10, SNTB1, CRABP2, SLC37A2, GRB7, TOX3, IGFBP3, SEL1L3, ERBB3, GRIN2A, PFKL, QSOX2, TRPV2, MINDY1, DEPDC1B, SH2D4A, ZBTB46, MSLN, SEPTIN5, S100A16, BTG3, SVIL, SERPINF1, PHETA2, TSPAN15, PLPP4, GPN3, LXN, SRPX2, G0S2, GLI1, HNMT, JPH4, AK4, LYL1, ARRDC4, KBTBD11, BCL3, KCNU1, HHIP, RRM2, PLEKHA5, KCTD12, AQP1, CDC42EP5, ZWINT, HK1, ITM2A, WDSUB1, JPT2, IFIT2, S1PR2, UCP2, CALCRL, ZBTB37, ARHGEF40, WDR17, NKX6-1, SYT12, TINAGL1, LRRC2, FBXO2, PCNX2, CD9, SERPINE1, ZNF283, HSP90AA1, ASXL3, ST3GAL5, DIO3, CROCC2, CXCL3, NTSR1, C11orf87, ATCAY, MFHAS1, PRKCA, CA11, BCL9, MYO18A, NTRK2, PLXNA2, OLFM2, INSIG1, GALNT14, TMEM51, GSE1, PCDHA8, PDZD2, EMP2, CDKN2A, RAB27B, DUSP3, TUBA1C, LCN9, ADAMTS10, ICOSLG, CDH4, VLDLR, ZBED6, ACKR3, NUDT19, RORB, GYS1, PCDHGA8, SLC35F3, SYCP2, VAT1L, HTRA1, SPC25, GSDMD, IRAK1, TFAP2A, WWC1, MATN2, NOG, HOXB8, PCDHA9, TNFAIP6, PLPP6, SLC35E1, HYLS1, LRRFIP1, C2CD2, TFPI2, SLC7A14, EGLN3, RFC3, SYNGR2, STC1, LGALS3BP, DRD2, FJX1, INKA1, RGS17, P2RX6, CCDC102A, CLU, BCL6, COL5A3, RCN3, PLXDC1, SSTR1, CELSR1, RPP25, TXNRD2, PALMD, LTBP3, RTN4RL1, LATS2, KIRREL3, MCOLN2, IGFN1, DSP, DOCK4, RIN1, TCEAL1, RAB31, ZNF415, SSBP2, MEIS3, SHROOM3, SAMD9, SORT1, TMOD2, RAPGEFL1, NCALD, PIGA, PSD4, FAM162B, TPM1, RIPOR2, TCAF2, NPR3, ABCB4, NRCAM, PANK1, TTF2, PODXL2, BANK1, CDH10, NPTXR, ADGRG6, TBC1D8, PAX8, PACC1, SNED1, CFAP96, EPSTI1, PLAG1, SLC1A3, PDGFRA, DGCR6, NETO1, PTCHD4, PPAN, TMEFF2, EIF4E3, RAB20, KHDC1, MAFF, SH3D19, IRAK2, SPTLC3, SH3TC2, ARLN, STK32B, ANKRD6, IFT80, BNIP3, BTN3A2, PPP1R13B, GNAI1, ZNF563, SIX4, GLI2, KISS1, SOCS3, LRP1B, CREG1, SALL1, CC2D2A, ADAMTS1, SSR3, VCAM1, ZDHHC12, ENO2, CHMP4C, MARCHF4, CPT1A, CBX4, SOBP, SULF1, SEMA6B, ISCU, PDLIM2, PKNOX2, MGAT3, HES4, RINL, RAD51C, FHOD3, PCDHB8, RNASET2, RCCD1, CAMK1G, FAM171A2, PAQR4, ZNF704, PIK3C2B, SMAD7, HAPLN1, ARHGAP18, RAB39B, EPHB1, GGH, SLC14A1, CHST1, HSPB6, TMEM200A, USP51, SMIM10L2B, XCL1, PCDHB5, P4HA2, SLC4A11, PSG5, ANKZF1, ARHGAP24, CHSY3, VILL, CALHM5, MRAS, CCDC81, TSHZ2, CMKLR2, F2RL1, ENPEP, NDNF, MTUS2, ZNF568, CXCL6, STEAP3, PSG4, GPX7, TRPC3, ABCA1, UST, ATP9A, ORC6, PRTFDC1, MICAL2, B3GNT2, MYORG, S100A6, CNIH3, FAP, NFE2L3, SLC1A1, NRN1, SPRY1, CTHRC1, C1QTNF6, GXYLT2, GRK5, PCBP3, SLC13A3, GMNN, PRKAA2, ABCC3, CDC6, PDGFRB, PCDHGC5, ELANE, CCDC149, DLK1, GPR156, EZR, LAMA4, POLQ, DTL, COL4A1, DOCK5, SLC22A23, ZC3HAV1L, EREG, MAP2K1, GSTO2, KCTD16, DLX5, GALNT7, DDX10, CAPN5, FICD, ZNF793, JPH2, DOCK10, GPR162, CSPG4, KLRC2, TLL1, ZNF138, CABP1, ADA, KCND1, EPHB2, TRMT9B, PCDHB9, AKR1E2, EVL, SLC7A11, TMEM158, TUBB6, HRH2, PNPLA3, IFI27L1, C1R, MYL9, INHBA, PRDX6, COL9A3, NLGN3, PABPC5, LHX9, SNAPC3, NSMCE1, TENM4, RAB11FIP1, BEGAIN, STMN2, TMCO6, PTGS2, ADGRL3, CELF2, DCBLD2, SMIM43, OXSR1, PTPRG, RASSF7, MEIOB, ZIC2, HBEGF, PTPN13, LAMA5, ENO1, SH3BP2, IQSEC2, TMCO4, PLXND1, ENTPD4, SMIM10, IRX2, TLE1, CCN4, ABHD4, SLX9, AQP5, GABRA2, CCDC88C, C8orf58, CLNS1A, ID3, PDE10A, HMGCS1, PCDHGC3, POU3F1, PKN3, GUCY1A2, THBS1, PCDHA7, PLCXD3, CKS1B, PLBD1, CGREF1, PCOLCE, NPTX1, RFTN1, HCLS1, ZNF608, LRATD2, OLFML2A, B4GALNT1, TNIK, CDKN2B, SELENBP1, PRDX4, DSG2, H1-0, PLD3, EXO1, RAMP1, CPNE7, PTPRS, PSAP, ENOX1, CDC45, COL4A6, CCDC86, DCLK1, SLC11A2, PYGL, SREBF1, RBM43, CDH6, CTSZ, MYO7B, EBF1, ZMIZ1, SLC1A4, SNCA, CLGN, LOXL3, ELFN1, MDGA1, SLITRK5, GTF2IRD2B, SLC1A2, ZNF708, PFKFB4, PKMYT1, TLCD3A, MALT1, HACD2, EPHA4, DNAH1, RCOR2, ARK2C, ABHD17C, SIPA1, NUP210, RUFY3, TRIM62, COMT, ABCC1, MB21D2, PDZRN3, SLC25A4, EVA1C, TPCN1, LIN28B, MCOLN1, CXCL8, BBC3, INSYN2B, TCF19, CCR1, CLEC14A, SAMD5, INSIG2, SEMA6D, ITGB5, OAS3, SH3BP5, GINS3, EMC9, HES1, HPCAL1, DYNLT3, SLC25A30, LRP2BP, ARHGEF5, PTPRB, FBXO43, STIL, SLC22A4, RAD51AP1, TFB1M, DIAPH2, SBF2, CRYBG1, GPHN, MAP3K9, SNAPC1, B4GALT4, STRA6, TACC1, SEC61G, DEPP1, DNHD1, RUNDC1, EBF2, BOC, TNFSF15, MAFB, DYNC1I1, CCL2, DYNC2I1, LRP11, CXADR, TNS2, MMAB, FREM1, TSKU, DSC2, ZNF215, HIF1A, CSF1, ST3GAL1, PPFIA3, C4orf46, ALDOC, SLCO2A1, EML3, HEPH, SEMA3C, RGS2, PARVB, FAM135A, SLC7A5, ATP10A, BARX1, CD37, PTER, PLEKHG4B, LIF, NEIL3, EFHD1, LYPD6, INHBB, TFRC, COL7A1, SCIN, PCDHA1, IFIT3, GSTM1, SNX9, TBXAS1, GALNT18, NIPAL4, RPS6KA1, BHLHE41, ITGA7, MYPN, SLC7A2, ARHGAP4, RLF, GCAT, MGMT, METAP1D, CREBRF, LZTFL1, JUNB, CDH2, TSPAN13, PGK1, ARFGEF3, WLS, PRPS1, CRACR2A, CDCA5, ANK1, PIH1D1, DIAPH3, ISG15, CACNG4, TBCK, PANX2, SLC25A10, COL22A1, TRIM36, CXXC5, SPOCK3, C3orf70, ABTB1, LBH, RELT, STX1B, NEK10, MOCOS, SPATA7, NETO2, EPHA5, ADGRB3, SLFN12, PTPRD, RPS6KA2, TTC28, POLM, FAM43A, NHS, CHI3L2, CALHM2, RENBP, CLSTN3, LZTS1, CD40, USP18, PDCD1LG2, CNN1, PRRT4, TNFRSF21, RNF150, COL3A1, FRAS1, PCLO, SELENOK, AIF1L, TGFBR3L, DPPA4, RHOD, CDK18, FCHO1, HGH1, CHST7, SRGN, TLE2, DUSP7, PCDHGA11, DACT3, POFUT4, LMX1B, POU6F2, TDRD7, C2orf72, GNA14, GNAL, NCR3LG1, CDK15, ZBED2, C12orf75, BNC1, S100A13, GPI, SNRNP25, FGF5, SIM2, PERP, LRRTM1, VWCE, KRT18, PCDH10, BIN1, CYP11A1, NEDD9, SNX18, SHISA4, RBPMS2, ADAM23, GATA3, CENPI, SLC43A3, NNMT, OCA2, ATG16L2, FAM107B, CA12, RASD1, CFAP300, REC8, NCKAP5, GPRIN2, CTSK, ADRA1B, ZNF324, PARP10, CHRDL1, ALK, NCEH1, IQANK1, HOPX, SMPDL3A, TM4SF1, CNTNAP3B, TRABD2A, SP140L, PRMT2IP, ADAMTS18, RBM24, ANO1, THUMPD2, FASN, KANK2, PTX3, ITPKB, FOXO4, PPL, ACTN4, TNFRSF1B, LIMK1, MYL12A, TMEM109, LTBR, ERC2, NPAS1, CHN1, ROR2, HSD17B14, CIART, NRP2, RORA, UAP1, CYB5R1, PRR22, PARP12, SLC5A12, CACNA1A, MDGA2, IFI44, EXPH5, ISYNA1, NRXN3, BMPR1B, B4GALNT4, DMD, FGD6, AGPAT4, SPAG4, CPNE8, TRIP13, TUBA4A, EME1, SHISA2, STON1, KIF23, KIAA1755, ARSJ, UBA7, LSR, KRT34, UNC5B, FIBIN, SERPINB7, OXTR, CDK10, SLCO6A1, CCND2, NRXN2, COL16A1, ANKRD63, TCEAL7, FRY, MAP3K14, DDAH1, TMEM92, ACOT7, HENMT1, RMI2, TMEM255A, ZNF350, ATP8B1, ST6GALNAC5, TMEM88, IFITM1, L1CAM, MMP25, DNM1, FIGNL1, FANCD2, HFE, KCNK3, NIPAL1, PCCA, TMCC3, PPFIA4, NFKBIA, ALCAM, PPP1R13L, PDPN, SMARCD3, NDRG1, SYT9, PGAM4, TLR4, NARF, PDE1C, SLFN5, TMT1A, LRRN1, EBNA1BP2, SLC7A4, ZEB1, CYCS, PDK3, TIE1, CYSTM1, KCNA6, ELOVL2, EFNB2, KIT, HIVEP3, TNIP1, SAMD9L, FIBCD1, MYLK, CSRP2, SHOX2, SYTL5, FAM111B, OPN1SW, PSD3, GPRC5A, IFRD2, PLCD4, RNF207, PLAC9, ADAMTS14, PAM, CBLB, LOX, STARD8, NFATC4, TREX1, COL14A1, SMAD1, TOX2, XPNPEP2, ARHGAP22, PXK, C14orf132, ZNF700, TES, TTC12, GPRC5B, MAGEB17, SECTM1, DIRAS1, HHEX, SUPT3H, MSI1, RAD51, TRHDE, SLC9B2, ROBO2, NIPAL3, CTPS2, ACAP1, NAALAD2, UGCG, NLGN1, PBK, IFI35, APBB3, PRKX, ARHGAP44, COL11A1, GCNT2, MIMS1, JAK3, HS3ST5, EPAS1, ANKRD44, SAP30, TPI1, CEBPB, LRRC8D, FOXS1, FMNL1, RASSF1, LGR4, RHOJ, PTGES, MEIS1, RFLNB, BMP4, CYP1B1, CCDC85A, PLAC8, IRAK3, SLC17A9, PTPN3, ZNF880, POLA2, SNAI1, RELN, RAB3IP, PDGFA, DMC1, CYBRD1, GRPR, SFN, CBX2, PKM, COL8A1, FERMT1, ACE, CDK2, SLC38A1, GRIA4, SESN3, STOM, KANK4, HES5, SLC3A2, PDK1, HILPDA

Column: pwad027_suppl_supplementary_table_s1.xlsx-hMSC_HIF1KO_vs_WT_in_hypoxia-Symbol
Caption: 857, 259, 205 downregulated DEGs in hMSCs, hVECs, and hVSMCs, respectively (Fig. S1E and **Table S1**)  Click here for additional data file
Genes (1754): NETO1, FBXO43, TMEFF2, CDC25A, SULT1C4, E2F7, LZTFL1, VCAM1, LIMS2, RFC3, C14orf132, NLGN3, GREB1L, PCCA, JPH4, EMC9, TPCN1, ISLR, CFAP300, FASN, MMP25, MTUS1, GAREM2, PDLIM2, BNIP3L, CTSZ, RAB11FIP1, FRRS1, STX1B, S1PR2, CBX4, GAS1, MGAT3, C5orf46, POLR3K, PINLYP, RBM47, SFMBT2, GPR157, CTPS1, DIO3, DSG2, CDH4, MEIOB, HIVEP3, SULT4A1, TMEM119, SNX18, SNAPC1, GPRIN2, AK5, HKDC1, TLE1, SSTR1, ZNF708, NRN1, IQGAP3, MTUS2, SOCS3, PPP1R13B, ACSS1, EHBP1L1, TMOD2, PKN3, ADAMTS4, TOX3, CLCA2, DGLUCY, ARK2C, TSHZ2, ITGA10, H1-0, NPAS1, TPI1, CHMP4C, GLIPR1, EGF, RINL, ADAMTS10, CABLES1, IGFBP3, PODXL2, OLFML1, ADAMTS14, CDC45, LGR4, BHLHE40, TSPAN15, TRABD2A, PLEKHG4B, CYSTM1, PAM, PLAGL1, FOXL2NB, ATP11A, SUPT3H, ACOT7, ADGRL3, PKNOX2, TNFRSF10C, CXADR, IFIT1, WLS, FGD6, GALNT15, PLPP7, TNFSF15, TPM1, CPT1A, ENPP1, GADD45A, SYT9, OLFML2A, CHN1, CPOX, ICOSLG, ZFPM2, CA3, TRPS1, MICAL2, OSR1, LGR5, SLC9A5, ERO1A, HTRA1, HACD2, TSLP, EME1, CENPU, ANGEL1, PTPRS, CSF1, TTF2, HAND2, CTNND2, MSX2, EIF4E3, TMCO4, KRT19, GFPT2, KCND1, CHSY3, TCF7L2, HVCN1, NIPAL3, FHOD3, AKAP8L, CARD11, NDNF, SYCP2, PCDHB12, PGM1, GJA5, FOXL1, IGDCC4, AKR1E2, SPATA7, MDGA1, PLPPR4, EFEMP1, UBE2S, CAMK2A, SPRY1, MAFF, TENT5B, CYTL1, CD40, PARP12, EBNA1BP2, CEBPB, SMIM10, TANC1, NUDT19, SERPINE1, BOP1, CLGN, ARHGEF5, PKM, GNAI1, DDAH1, IFRD2, TBX18, HEPH, ENO2, HTR7, SYTL5, DOCK6, STC2, XPNPEP2, TTN, HES4, PARP10, TRPV2, ETV1, NTSR1, ZNF700, CYP27C1, GPN3, PFKL, TINAGL1, ZWINT, TNIP1, MAFB, DIAPH2, MTSS2, S100A13, SAMD5, TREX1, MLKL, TMT1A, ST3GAL1, AP1M2, CRHBP, C1orf198, PLAG1, TRIM22, FERMT1, MAD2L1, BNC2, PARP14, LRP11, CDK6, TIMP3, RNF207, EPHB2, KLRC2, SEMA6D, HYLS1, FAM50B, STXBP5, SNCA, BTN3A1, RAPGEFL1, CPNE8, TFPI2, STX1A, PSD4, PDGFRA, ARHGEF6, SIX2, CSRP2, CALCRL, PRR16, NECTIN1, MYO1D, HNMT, SORCS2, MT-CO3, USP20, FJX1, INAFM2, RCAN1, FHIT, KIF23, CDH2, C1orf54, DIO2, TMEM45A, BRME1, SLC22A23, MMP23B, RIN1, NEK10, NR1H3, DLX6, GABRA5, C8orf58, ZBTB37, SYNGR2, GBX2, HSPB8, OAS3, DOCK2, ASF1B, SH3D19, CREBRF, ARHGEF16, APBB3, IFT80, CALHM2, VDR, CACNG4, ITGB1BP2, ELFN1, PERP, CYP1B1, KIF26B, FAM171A2, MFHAS1, NUDT18, NCALD, CEP55, SMAD7, RNF150, CYYR1, ZEB1, CLSTN3, MYBL2, SIX4, STARD8, CYP11A1, NRG1, PPP1R13L, SCD, S100A16, SH3TC2, ZNRF3, WDR72, PLK4, ADGRF4, RGS2, BACE2, CCDC81, UGCG, MIX23, SNX9, AFAP1L2, SP110, NHSL1, CXXC5, MBP, ADGRG6, SMURF2, GFRA1, PCDHGC5, SNCAIP, SLC17A5, PRKCA, TKT, KDM4B, PCDHGA8, ALPK2, RRAD, SACK1H, ACTG2, COMT, ANK1, LENG9, PDE11A, EPDR1, P4HA2, PTPRB, GPRC5B, ADTRP, CREB5, FAM131B, PPP2R5B, SQLE, PFKFB3, IRF6, MAPK12, MRAS, PLD3, ORC1, ARLN, ABCB4, PRRT3, RAB39B, GRIN2A, SPAG4, SLC6A15, DIRAS3, PMEL, BHLHE41, MINDY1, ST3GAL6, GNAZ, XCL1, GDF6, CXCL6, EZR, DDX10, HMGCS1, FMNL1, EPOP, FOXO4, TES, ATAD5, SLC1A3, CCDC102A, PNPT1, SPRED2, RELT, MGMT, SMIM43, CHST11, HS3ST5, FAP, SH3RF2, ZBED2, PCYT1B, COL9A3, DOCK9, TMEM158, RHOD, RAMP1, CLDN4, ZBTB46, ARHGAP18, APOL6, SULF1, OCA2, P4HB, AQP5, POSTN, SLC7A4, ERC2, C4orf46, NFATC4, FAM133B, RTL1, MSX1, HSD17B2, LSR, RHOB, KIT, TGFB3, SH2B3, LRRC45, SKA3, MAP3K9, PCDHA1, PCMTD2, GOLGA8A, ANGPT2, ABTB1, LXN, NPEPL1, GUCY1A2, KCNC3, DYNLT3, LOX, DOK3, HAGH, FZD3, SMARCD3, TXNRD2, PLAC8, WDSUB1, HILPDA, ITPKB, ENO1, SOX13, TCAF2, SLC25A4, GPR153, MAST3, KISS1, DNM1, TLE2, RCOR2, PBX1, IQANK1, DNAH1, ZNF880, HOXB8, DIAPH3, NLGN1, IGSF9, PRXL2A, HSD17B14, TRIM55, PFKFB4, NEFM, ZIC2, TSC22D1, COXFA4L2, ACAP1, NT5E, PNMA6A, ANKRD13A, KIF21B, IGF2, GGT5, FGF18, HIF1A, RNF212, VKORC1, CYBRD1, GALNT14, PLPPR3, KLF8, UCN, PCOLCE, SRGN, TNFRSF1B, BEX1, CRACR2A, EMILIN2, ROR2, SYT11, ATRNL1, TUBA4A, NFE2L3, IFITM1, PGP, ADPRS, GSTO2, COLEC12, IL1R1, SLC35E1, MMAB, SPC25, WNT5A, TMEM51, SHISA2, SLC43A1, SECTM1, RPS6KA1, MAP2K1, SALL1, OCIAD2, DRD2, TMEM88, MSI1, KIAA2013, SLC7A2, SIPA1L2, ENTPD7, RGS10, FIBIN, FOXL2, EGR1, SYNDIG1, HSPA2, NFIB, PLXNA2, SAP30, RASSF1, ZNF503, SLC2A1, EBF1, PRDX4, HAS2, HSD17B11, GRK5, FAM111A, DNAJC6, PKP2, USP1, LMO7, POLA2, IRAK3, PTX3, ALDH3B1, SHISA4, PAMR1, SNED1, PDZD2, GYS1, HSPB7, BRIP1, SLC7A11, PRKAR2B, VLDLR, SLC37A2, SLC43A3, SLFN13, PDK3, ID3, RAD51, REC8, NR2F1, RCN3, ANKRD63, TCF19, CDK18, IFIT2, ENPP2, LRRC8D, WDR17, SREBF1, MFAP4, ST3GAL5, CDC50B, ZNF568, GPR155, RARB, MCOLN2, STRA6, STEAP3, ZNF415, ZNF506, CITED4, CD9, IL18R1, PDGFRL, ASXL3, KCNN4, STOM, CALHM6, GRHL2, ARHGAP28, GCAT, BCL9, KRT7, AR, PTPRG, SREBF2, POLM, ITGA7, KCNS1, FADS1, NTRK3, CYCS, UCP2, CTHRC1, MRPS21, TMEM255A, ISYNA1, TBC1D8, FICD, FABP7, DPPA4, KHDC1, PCDH7, LRP1B, SCIN, CDON, RAB31, GCNT2, ZNF367, LRATD2, HOXB4, EML3, IGFBP4, RIPK4, HSD3B7, PDK1, COL8A1, MEIS1, IL17RD, ZC3HAV1L, TMEM92, TRIM36, NRXN3, C3orf70, ADGRL4, TMCO6, ELOVL2, CPS1, VIT, PPARG, NKX6-1, CYB5D1, TEDC1, FGF14, CRIM1, PDE6B, B3GNT9, MXRA5, SLC5A12, TRANK1, LIF, KCNK3, SLC1A4, ERCC6L, B4GALNT4, SLIT2, ROBO2, HK1, LRRC75B, SEC11C, PTPRF, EREG, KHDRBS3, HES5, TM7SF2, GMNN, PTCHD4, PIK3C2B, PDE10A, SLC49A3, PDE12, PCDHGA11, PLOD3, TRPV4, LDHA, DCLK1, TSTD1, IRX5, C6orf132, ARHGEF35, GABRA2, RAB27B, PGAM4, BMP4, G0S2, ST6GALNAC5, FXYD6, C7, TULP2, DMD, MB21D2, SLFN12, PCDH10, GDF5, GREM1, FBXO32, LSP1, KAZN, TEK, FCHO1, PLPP6, ACKR3, HEXB, CFAP96, CD37, NRGN, CAMK1G, CYB5R2, EVA1C, SLCO6A1, RDH10, TNIK, ANKRD37, ATCAY, GAS7, SPOCK3, PGK1, PCDHB16, SHANK2, PHETA2, ZDHHC12, MYPN, RPS6KL1, ZNF219, TP53I11, SLC20A1, CRABP2, NRK, ENDOG, SLC7A8, PRDX6, ZFP42, PKMYT1, TFR2, SAMD9L, INSYN2B, IQSEC2, CCND2, CNIH3, GPR162, DNHD1, CFAP251, NSMCE1, NFKBIZ, SLCO2A1, PLEKHA5, RMI2, COL4A1, B3GNT5, SERTAD4, ASS1, ITM2A, PLXND1, SCUBE3, UAP1, ANPEP, LSAMP, PCDHA8, KIRREL3, EGLN1, ADAMTS1, PTK2, ALPK1, SYNJ2, TMEM150A, SATB1, CC2D2A, DOCK4, ADAM23, TMEM132B, PRKCZ, CELSR1, GCNT4, PROB1, ZFP14, CDIP1, IL17RE, IQCJ-SCHIP1, AVPI1, ALX1, SIM2, KRT18, SOX4, HHIPL1, TMEM40, SP140L, PARP9, SLC39A4, RGS17, CGREF1, FHOD1, CLMP, DOCK5, SULT1C2, PTPRD, HHIP, SSR3, CPNE7, ATP8B1, COL16A1, IRX1, CDK2, LHX8, PHLDB2, RAD51C, GALNT18, ABLIM1, VPS9D1, CCDC150, SLC1A2, TNFRSF21, PTPN22, TMEM200A, GRIA1, THEM6, POLQ, ARTN, TMEM109, SSBP2, ABHD17C, YPEL3, VAT1L, TUBA1C, CACNA1A, SLC22A4, KCNK2, LIMK1, PDGFRB, CPXM1, ARHGAP4, CXCL1, ZNF215, SLC35F3, RFLNB, SEMA3C, CNTNAP3B, OLFM2, PPP1R3C, RELN, PTPN3, PEX5L, SNRNP25, TCF7, SLC38A1, ZNF324, PFKP, TCEAL7, SOBP, MEGF6, LYSMD2, PTPN13, HDHD5, PLPP3, SACK1G, GRIN3B, TFAP2A, PAK3, HOXB9, CCR1, DBNDD1, TRIM38, PGPEP1, DGCR6, P4HA1, GLP2R, TMC6, SIPA1, ZNF395, CALD1, RRM2, LHX9, PCBP3, BMPR1B, CLU, ELANE, PLAU, IFI35, FLRT2, KCTD16, TNFRSF25, DMC1, GGH, RAD51AP1, GASK1B, CADPS2, FBLN2, MOCOS, B4GALNT1, POU3F1, IRAK2, COL5A3, DSC2, GPRC5A, PCDHGB6, ASIC1, NCEH1, ARSI, PLPP4, EPHA4, SLC39A8, DUSP3, ARHGAP44, GLI3, EMP2, TIPARP, LRP2BP, NCAM1, NDRG1, SLCO1A2, PSD3, OXTR, CAVIN3, GPI, DUSP6, FEN1, ARRDC4, PCDHB8, PTPN6, COL4A6, BTN3A2, IFIT3, TNFRSF11B, MSLN, MFAP5, CTPS2, NHSL2, RHOJ, SMPDL3A, WDR62, F12, CDC6, ADRA1B, NEIL3, ENOX1, INKA1, CORO2B, PRAG1, ANO7, PAX3, NEGR1, SYT7, EPHB6, FAIM2, GLI2, LBH, TMTC2, OSBPL6, SNAI1, STMN2, BANK1, GRPEL1, CREG1, MET, MMP19, LIN28B, ZMAT3, POU6F2, C2orf72, B4GALT4, ZNF160, BCL6, OPN1SW, KLRC3, UNC5B, CHST7, EDN1, TOX2, GRIA4, IRX2, RIBC2, NLRP10, LTBP3, CDT1, GXYLT2, WDR19, ITGA11, EDIL3, SLC9B2, NBL1, ZNF292, TRO, CELF2, KCTD20, COL3A1, KLF4, PLOD1, RFTN1, PPAN, THUMPD2, PDZRN3, NPR3, SYNGR3, RBP1, RCCD1, MEIS3, CHRM3, NOX4, PITPNM3, ACVRL1, HMCN1, TLCD3A, SLX9, SHROOM3, LY6K, EDNRA, C12orf75, AMIGO2, ZNF793, GLIPR2, B3GALNT1, GAPDH, SLIT3, CABP1, ZNF322, ITGB5, RBM43, MYEOV, YPEL1, KIAA0040, PCLO, INSIG1, BMF, FUCA1, ERBB3, GCA, H2AC25, DOCK10, ALDH1B1, TMEM121, SLC16A3, PTCH1, HIPK2, CA12, PGAP1, LIN7A, LRRTM1, DYSF, FAM229A, SOX21, CA11, GORAB, NTRK2, ANKH, NPTXR, TTC12, ADGRA2, CNNM1, CLNS1A, SVEP1, PLCD4, RUNX2, PDE1C, SPC24, NUP210, ANGPTL4, ANKRD1, ANKRD36C, MYORG, ESX1, LZTS1, PDCD1LG2, TDRD7, SSC5D, IGSF3, AIF1L, ANXA3, ALDOA, EPAS1, AHR, BDH2, HSPB6, C11orf87, ARHGEF37, PCDHB9, TTC28, GHDC, PAWR, ZNF229, CCL2, RTN4RL1, NINJ1, B3GNT7, SFN, GPX7, SHOX2, LMX1B, AGPAT4, CBX2, JAK3, GATA3, PRPS1, P2RX6, PIH1D1, SLC7A5, TMEM47, TM4SF1, FBXO2, ATP5MC3, NHS, DEPDC1B, SPTLC3, TNFAIP6, PPME1, CD82, TRH, NARF, COL11A1, HIP1, PTER, PGAM1, PCDHA10, PCNX2, LPIN1, NFKBIA, MATN2, CA9, COLEC10, CTSK, ALPK3, DEF6, USP51, REPS2, ID4, RENBP, MNMIP1, ADAMTSL5, DCHS1, PRKAA2, LGALS3BP, WNK4, ZNF528, MCC, SERPING1, LYL1, PCDHA7, SLC46A3, STIL, INSIG2, IKBKE, BEND6, C1QTNF6, GRPR, GNA14, NNMT, FNDC5, DLX5, ACTN4, MYL9, DSCC1, NRXN2, SOCS1, COL14A1, SBF2, B3GNT2, ZNF654, TCEAL1, ZCCHC24, ADA, ADAMTSL4, C2CD2, RAD18, RAB3IP, ZNF138, ZBED6, OLFML2B, HPCAL1, GSTM1, OVCH2, EGLN3, SNTB1, ARHGAP22, ERAP2, FNDC10, F8A2, SLC11A2, INHBA, TMCC3, GAS6, PCSK5, SLC25A30, ZNF581, PALMD, EFNB2, CDHR5, WWC1, PRUNE2, SH2D4A, COL7A1, C1R, ADAMTS15, CAPN5, FUT4, GRIN2D, SLC14A1, TBXAS1, ACOT2, TFAP2C, MYLK, PARVB, SLC7A14, SPON2, IRF1, CCN5, MT-ATP8, HPDL, GRTP1, PANX2, ANKZF1, RBPMS2, HAPLN1, HGH1, LAMA5, SVIL, COL6A1, PTH1R, NEDD9, CLDN1, F2RL2, MYO18A, SH2D5, TFRC, ZNF608, ADAM12, TRIML2, FIGNL1, AQP1, ADPRH, INPP4B, S100A4, SELENBP1, CALHM5, GNAL, BEND7, PPFIA3, USP18, CHST1, CDK15, CDKN2A, IFI16, ANK3, SAMD11, SPEG, ZNF563, MT-CYB, PNMA3, BCL3, MMP2, ANKRD36B, TBCK, APLN, SPIN3, CCDC149, RASL10B, PNPLA3, ACCS, PTGIS, TLR4, MALT1, RPS6KA2, PPFIA4, LCN9, CRYAB, CBLB, RAPGEF4, STRBP, PRRX1, CHI3L2, MPI, AHRR, OSGIN2, EFHD1, QPRT, CNIH2, F8, SYT12, RHPN2, GRB7, NXNL2, REEP4, DRAXIN, LRRC2, FGF1, EEF1A2, DARS1, LRRN1, MED12, STXBP2, LCP1, EVL, STEAP1B, TCN2, ABHD4, SAMD9, ANKRD44, BOC, ANGPTL2, PDPN, DRC11, ZIC5, DIRAS1, TFB1M, ARFGEF3, COL4A2, VSTM2L, CDKN2B, PDE7B, FAM107B, SHCBP1, LTBP4, HK2, ZMIZ1, NOCT, ALK, ITGBL1, FAXDC2, FMNL2, ZNF558, RAB20, KIF13B, ABCC1, NIPAL1, STK32B, SH3TC1, SEMA6B, IL4R, CASK, VWCE, FRMD3, BDKRB2, TRIB2, PAK6, NUDT15, WT1, PKP3, TGFBR3L, CKS1B, CCDC68, RPP25, SLC17A9, AMT, SEMA6C, CAVIN2, SDK2, MYDGF, PODXL, SLC9A3, ABCC4, THBS1, ZIC1, PLAC9, TPD52, RASD1, KCNA6, FAM111B, TRIB1, PRIM1, UBE2L6, CCN2, ALDH3A2, CDH6, CNTN1, DYNC2I1, FDXR, ARHGAP24, TCEAL2, SLC25A10, GFRA2, COL25A1, ARL4A, LNPK, OSCAR, EPHB1, PANK1, KSR1, PIGA, PAX8, CMKLR2, SLC3A2, ALKBH5, SLC41A2, MAP10, NBPF8, RIPOR2, RAP1GAP2, LUM, PVR, ALDOC, TFPT, SRPX2, KRT34, DLK1, MCAM, GPR156, CLEC14A, EBF2, MDGA2, TBX10, LRAT, UPK1B, SOX18, MAGEB17, HRH2, EHHADH, ELAVL2, LRIG1, EXPH5, PPL, RTN4R, GABRQ, CENPI, FRY, PCDHA12, ADAM33, SOD3, DDIAS, DSEL, WWTR1, ENTPD4, COL22A1, CCDC88C, PABPC5, EBF3, MYO7B, CCDC57, SLITRK5, BARX1, MEGF10, TSKU, SLC2A9, ARHGEF40, HBEGF, HFE, IFI44, WHRN, LRRFIP1, SERPINB7, AK4, AURKA, TLL1, CCN4, IFI27L1, EPHA5, FAM135A, PCDHB5, GGT7, DSP, JMY, PCDH19, IRAK1, CD274, PRTG, NETO2, DDIT4, NRCAM, PSMB10, NOG, RADIL, PRMT2IP, CACNG7, GTF2IRD2B, PRRT4, THBD, MYOCD, PCDHA9, ENPEP, ANKRD33, TNS2, GINS3, DKK1, NAALAD2, FRAS1, SFXN5, ACSS2, RUFY3, FAM162A, KDM3A, EFNB3, RBM24, MITF, SEC61G, CGA, PEG10, HHEX, ALS2CL, FOXS1, PSAP, SLC4A11, ARSJ, PLBD1, GLI1, INHBB, ABCA1, FMN1, ANLN, GPR143, PIGZ, BTG3, IRS2, PDGFB, BEGAIN, PKDCC, PAQR4, HOOK2, DACT3, PCDH18, METAP1D, SLFN5, BNC1, TRIP13, ATP10A, FGF5, WDR5B, LRRC1, AOX1, CXCL8, ITGB4, TENM4, ARHGAP32, RGS7, HCLS1, PLXDC1, MFSD2A, NPAS2, MIMS1, RLF, NATD1, SLC1A1, DKK2, PLOD2, CDK10, ADGRB3, TACC2, KCNJ12, ABCC3, DCBLD2, ADARB1, MXI1, NRP2, KCTD12, BAALC, PACC1, EVC2, ANO1, PBK, PCDHGC3, MAP3K14, BDKRB1, DYNC1I1, SLC38A5, SMAD1, LOXL3, IGFN1, DTL, SOX15, VILL, RUNDC1, DISC1, LAMC2, PRKX, HENMT1, LTBR, FANCD2, GULP1, PNMA2, PLCXD3, AKNA, NCKAP5, ZNF350, TRPC3, SEL1L3, SULT1B1, MAPK13, LYPD6, CRABP1, CHRDL1, GUCA1A, HYI, BTN3A3, DNAJC15, BBC3, TAGLN, FREM1, PTPRH, RTKN2, LATS2, CCN1, CCDC85A, ABI3, CEBPZOS, PCDHGB7, L1CAM, BCL2L11, PXMP4, GDF10, MERTK, SLC6A16, PRR22, TUBB6, PDE3B, KBTBD11, TSPAN13, RASSF7, CDCA4, FAM162B, ACE, EXO1, ZNF185, CXCL3, CSPG4, SORT1, MCOLN1, FRZB, EZH1, A2M, STC1, HCN2, SYNGAP1, ARRB1, ISG15, MYL12A, TIAM1, TRIM62, SLC28A3, KLF5, HOPX, S100A6, FAIM, SELENOK, PDGFA, SUSD2, GALNT7, SH3BP2, ABCA3, JUNB, HSP90AA1, RASGRF1, LMTK3, TMEM107, PCDHB3, CLDN6, PDZD7, PAX9, RAB6B, SESN3, OPRD1, SLC4A7, ADAMTS18, ALCAM, DUSP7, TIE1, BTG2, LONP1, PPARA, QSOX2, EPPK1, F2RL1, NIPAL4, UBA7, FIBCD1, TRMT9B, PYGL, FBLN5, LRP4, CAP2, MLPH, THAP8, KCNU1, PSG5, KANK4, CDH10, ANOS1, CYS1, SERINC2, UST, ATG16L2, RORA, KIAA1755, COL2A1, MYO5C, CIART, HES1, ZIC4, ZNF283, IL27RA, ANKRD6, KANK2, PCDHA3, SEMA3F, PSMC3IP, PLXNA4, JPH2, CDCA5, GBP1, PTPRR, RNASET2, TXNIP, DYNC2H1, PTGES, ATP9A, CCDC86, FAM43A, FLT1, CNN1, GPHN, ZNF704, DEPP1, PNMA8B, CDC42EP5, TACC1, NCR3LG1, SNAPC3, SERPINF1, CFAP44, SLC13A3, BNIP3, PTGS2, GSDMD, PSG4, ARAP2, F3, PSG1, GSE1, TLR6, GPC4, TRHDE, PPM1L, SH3BP5, POFUT4, OXSR1, CCNF, RORB, CALU, BIN1, DNAH11, IFNLR1, PRDM1, STON1, DIPK2A, PXK, LAMA4, FGF11, GBE1, FAAH, EPSTI1, CYB5R1, TK1, NPTX1, PML, PRTFDC1, ORC6, ISCU

Column: pwad027_suppl_supplementary_table_s1.xlsx-hVSMC_WT_hypoxia_vs_normoxia-GeneID
Caption: 857, 259, 205 downregulated DEGs in hMSCs, hVECs, and hVSMCs, respectively (Fig. S1E and **Table S1**)  Click here for additional data file
Genes (321): HHAT, MPHOSPH6, IL2RB, TRANK1, SNN, AK4, FLOT2, KCNMA1, EMP1, MTCL1, ABCC4, FYCO1, AMOT, CMKLR1, SCUBE3, CTHRC1, MAPK3, FLYWCH1, GEM, LOXL4, GPHRB, ADM, OLR1, ETS2, GRB10, FHL2, TM7SF3, COL9A3, NRK, COL15A1, ADA2, ATP10A, ADM2, SV2A, PTX3, ADGRG1, LAMC2, IER5L, ITGA3, BACH2, WNT2, GDF7, NTM, APOBEC3C, TIMP1, TM7SF2, MYOCD, A2M, STXBP6, PGK1, ARL4A, ANK3, SCN8A, LDHA, CNN1, GRIK1, FRZB, MASP1, F10, GAMT, KRABD3, OSTN, PXK, FGL2, SUSD5, C11orf87, SULT1E1, SMOC2, DNTTIP2, PTGFR, F2RL2, KLF12, PTPN13, CHRDL2, SLC7A1, ITGA8, EPHA2, IRS1, SPSB1, GRIA1, NT5E, SOX12, ST6GAL2, OLFM2, ANOS1, ZFP36L2, THBS2, MATN2, EGFL6, ALPK3, SNED1, CHRM2, TENT5C, HOXB9, CACNG7, CHAT, FGFBP3, CAV2, GRIN2D, TBX3, CXCL12, ARG2, HSPB7, UGCG, AARS1, TENT5B, BDNF, ETV5, SLC7A5, ID3, NR2F2, OLFML2B, L1CAM, EPHA3, HHIPL1, PGPEP1, CTSV, JDP2, TMEM132A, CDKN1C, PCNX2, RPS6KA2, KCNE4, NPW, AHR, COXFA4L2, PLXNB3, FBLIM1, NXPH2, LONRF1, CA12, S100A6, FAP, ANGPTL1, CPXM2, ID1, INPP5J, SFRP1, DIAPH2, MMP15, AFAP1L2, NNMT, LLGL2, C7, TBX20, HBEGF, SWAP70, HSD17B2, CAVIN2, ANKRD11, LSM12, SERPINE2, PCSK1N, ETV1, THSD1, EFNB3, SPOCK1, KLHL29, TM4SF1, NTRK2, SLC6A6, ABCC9, CHI3L1, PLEKHA7, PCK2, HAPLN1, FOSL1, RAB27B, SPRY2, JUND, BBC3, WNT5A, NUP54, LYNX1, TUFT1, AJUBA, INHBE, TIMP3, KITLG, BLTP3A, FJX1, MICAL1, SULF1, CEBPB, HMCN1, EGLN3, CYP2W1, SPOCD1, RAB3C, TYMP, ADAM33, PROK1, PHLDA1, FMOD, CRYBG1, ZNF219, ZNF467, CNTN6, CYB5R2, KIF26B, SOCS3, AK5, CYFIP2, ENPP2, SEMA6B, EPHB2, ECRG4, SEMA6D, RTL1, LAMA1, ADGRL3, TPBG, ANGPTL6, CARD19, MLC1, MYLK, FZD7, SLC38A5, TENM4, NOLC1, P4HA2, MAGEH1, ADAMTSL4, SCG2, STC1, SLC16A3, TDO2, DDR2, P2RX1, DKK3, DPH2, LDLR, GPR162, SERPING1, OGN, TIMM23B, RCN3, IRAK3, G6PD, OLFML3, SPON2, DSEL, NEBL, ELN, MGP, GNG2, PLAU, SPTBN2, ATP1B1, ABHD10, PKP1, SLFN5, PLA2G2A, ZNF579, TRIB3, VPS13A, SLC7A14, NAT14, ARSJ, CYS1, SLC7A11, GAS2L1, DCC, CRTAC1, SH2B3, PCSK1, BAALC, ALDH2, ATF5, DES, PSPH, NDRG2, TNC, GLP2R, CLK1, SLC10A7, UNC5B, SNTB1, LZTS3, RARRES2, SPARCL1, P4HA1, PCSK9, VLDLR, USP53, VGF, FHOD3, MID1IP1, GEN1, PTPRT, BZW2, PDGFA, SLC17A9, OR51E2, AQP1, CPA4, BCORL1, NSG1, GPHN, ART4, CCN1, SERPINE1, ERF, F3, GPX7, PLEKHH3, PTGDS, RHOU, ZNG1E, CLDN11, SLC6A9, PRSS23, PLBD1, GARRE1, COL9A2, SALL2, LRRC32, DCBLD2, ANGPT1, TMEM11, DUSP5
